Paper: PMC11586226
Source: Rummagene, which extracts columns of genes from supplementary tables. Genes are given as human symbols even where the study used another organism, and not in the table's order.

Column: fpls-15-1468675.nxml-Table_7-Trait
Genes (7): ERMAP GC NRG1 PC SGCA TCN1 UCN3
